Paper: PMC6692022
Gene lists read by software from the paper's tables and supplementary files (Rummagene). Names were converted to human gene symbols, whatever the organism studied; row order is not kept.

Column: pone.0220311.s005.xlsx-Distal_up_and_Down-Unnamed_2
Caption: as ESRRB, SF1 and TAL (Fig 1F). The complete motifs enrichment is included in **S3 Table**  List of proximal and distal motifs in ERα ChIP-seq.(XLSX)  Click here for additional data file
Genes (113): AR, ATF1, ATF2, ATF4, ATF6, ATF7, BACH1, BACH2, BATF, BATF3, CEBPA, CEBPB, CEBPD, CEBPE, CEBPG, CREB3, CREB3L1, DBP, E4F1, ESR1, ESR2, ESRRA, ESRRG, FOS, FOSL1, FOXA1, FOXA2, FOXB1, FOXG1, FOXK1, GATA1, GATA2, GLI3, HES5, HES7, HLF, HNF1B, HNF4A, HOXC9, IRF4, JDP2, JUN, JUNB, JUND, KLF12, MAF, MAFA, MAFF, MEIS2, MEIS3, NANOG, NFE2, NFE2L2, NFIA, NFIB, NFIC, NFIL3, NFIX, NR0B1, NR1H3, NR1H4, NR1I2, NR2C2, NR2E1, NR2E3, NR2F1, NR2F6, NR3C1, NR3C2, NR4A1, NR4A2, NR6A1, PAX2, PAX6, PAX9, PGR, PKNOX1, PKNOX2, POLR2B, PPARA, PPARG, RARA, RARB, RARG, REST, RORA, RORB, RUNX1, RUNX2, RUNX3, RXRA, RXRB, RXRG, SF1, SMAD4, SREBF2, STAT4, STAT5A, STAT5B, TFAP2A, TFAP2B, TFAP2C, TFCP2, TFCP2L1, TGIF1, TGIF2, TGIF2LX, THRA, THRB, UBP1, VDR, XBP1, ZBTB49
